Paper: PMC7888154
Gene lists read by software from the paper's tables and supplementary files (Rummagene). Names were converted to human gene symbols, whatever the organism studied; row order is not kept.

Column: 13041_2021_Article_750.nxml--Gene_name
Caption: in synapses have started to receive attention in recent years. A research published in 20**1**  Proteomic studies of important synaptic proteinsGRIA1GRIA2GRIA3GRIA4GRIN1GRIN2AGRIN2BGRIN2CGRIN2DGRM1GRM3GRM4GRM5GRM6GRM7DLG1DLG2DLG3DLG4CAMK2ACAMK2BCAMK2DCAMK2GSHANK1SHANK2SHANK3SYNGAP1HOMER1HOMER2HOMER3NLGN1NLGN2NLGN3NLGN4NRXN1NRXN2NRXN3
Genes (37): CAMK2A, CAMK2B, CAMK2D, CAMK2G, DLG1, DLG2, DLG3, DLG4, GRIA1, GRIA2, GRIA3, GRIA4, GRIN1, GRIN2A, GRIN2B, GRIN2C, GRIN2D, GRM1, GRM3, GRM4, GRM5, GRM6, GRM7, HOMER1, HOMER2, HOMER3, NLGN1, NLGN2, NLGN3, NLGN4X, NRXN1, NRXN2, NRXN3, SHANK1, SHANK2, SHANK3, SYNGAP1
